Paper: PMC13508804
Source: Rummagene, which extracts columns of genes from supplementary tables. Genes are given as human symbols even where the study used another organism, and not in the table's order.

Column: hir-2026-32-3-285-Supplementary-Table-1.pdf-0-Proteins
Genes (30): ARL2BP, ARSG, BBS10, C2, C3, CACNA1F, CAPN5, CLN3, ESPN, GUCY2D, HMCN1, IFT27, IMPG1, ITM2B, LCA5, LTB4R, MT-CO2, NDP, NPHP1, NR2E3, NRL, PCDH15, PDE6B, PDE6C, RB1, REEP6, RGR, TUBGCP4, USH2A, WDPCP

Column: hir-2026-32-3-285-Supplementary-Table-1.pdf-1-Proteins
Genes (40): AFG3L2, AIPL1, ALMS1, APOE, ARL6, BEST1, CABP4, CFB, CFD, CFHR1, CHM, CLCC1, CLRN1, CNGB3, CNNM4, CYSLTR1, GRK1, HGSNAT, IFT38, KLHL7, LRAT, LZTFL1, MYO7A, NEK2, PCARE, PDZD7, POC1B, PRDM13, PROM1, PRPF4, RDH5, RGS9BP, RP1L1, RPGR, SAG, TIMP3, TSPAN12, TTC8, TUBGCP6, VEGFA

Column: hir-2026-32-3-285-Supplementary-Table-1.pdf-2-Proteins
Genes (19): ABCC6, ACBD5, APOD, ARMS2, BBS2, CC2D2A, CD36, CFAP418, CWC27, GRM6, KIF3B, LRP5, MKS1, MT-ATP6, PEX7, RDH12, RLBP1, SDCCAG8, SEMA4A
